Paper: PMC9105641
Gene lists read by software from the paper's tables and supplementary files (Rummagene). Names were converted to human gene symbols, whatever the organism studied; row order is not kept.

Column: jcm-11-02550.nxml--Gene
Caption: The prevalence of those SNPs in cohort-2 (n = 60) patients is shown in **Table 4**  Frequency distributions of VEGFR2, WWOX, CA9, DICER, ABCB1, ABCG2, and ABCG2 polymorphisms in patients with HCCVEGFR2WWOXCA9DICERABCB1ABCG2
Genes (5): ABCB1 ABCG2 CA9 KDR WWOX
